Paper: PMC6382273 (part 1 of 2)
Gene lists read by software from the paper's tables and supplementary files (Rummagene). Names were converted to human gene symbols, whatever the organism studied; row order is not kept.

Column: pone.0212449.s001.docx-0-Acronym
Caption: primer couple for 20 seconds (annealing temperatures for each primer couple were reported in **S1 Table**)  List of the genes and primers tested by RT-qPCR for validation.(DOCX)  Click here for additional data file
Genes (7): B2M, HPRT1, LPL, PPARGC1A, RXRA, TGFBI, THBS1

Column: pone.0212449.s003.xlsx-All_DEGs-Symbol
Caption: more than one comparison, for a total of 1734 DEGs (Fig 1; Table 2; **S3 Table**)  Complete list of differentially expressed genes in each diet comparison.(XLSX)  Click here for additional data file
Genes (1458): AARS1, ABCA6, ABCC10, ABCF1, ABCF2, ABHD18, ACADL, ACADM, ACADSB, ACAP2, ACKR1, ACKR2, ACOT13, ACOX1, ACRBP, ACSL3, ACSS2, ACTA1, ACTA2, ACTN3, ACVR2B, ACYP2, ADAMTS20, ADAMTS6, ADCY1, ADCY2, ADD1, ADGRE5, ADIPOR1, ADPRM, ADSS1, AEBP2, AFG1L, AGAP3, AGO3, AHCY, AHNAK, AIMP1, AKAP9, AKR1B1, AKT1S1, ALDH2, ALDH6A1, ALDOA, ALG13, ALS2CL, AMIGO1, AMOTL1, AMPD1, ANGEL2, ANGPTL2, ANK1, ANK2, ANKRD10, ANKRD12, ANKRD13B, ANKRD23, ANXA11, ANXA2, ANXA6, AP2A1, AP2M1, AP3D1, APBB3, APLP2, APOBEC2, ARAF, ARAP3, ARHGAP35, ARHGDIA, ARID4B, ARID5B, ARIH2, ARL14EP, ARL5A, ARPP19, ARRDC3, ART1, ASB12, ASB16, ASB5, ASPRV1, ATF3, ATG9A, ATL2, ATM, ATN1, ATOSA, ATP1A1, ATP1A2, ATP1B1, ATP1B4, ATP2A1, ATP5F1E, ATP5MC2, ATP5ME, ATP5MK, ATP5PB, ATP5PF, ATP6AP1, ATP6V0C, ATRX, ATXN10, AVIL, BABAM1, BABAM2, BAG1, BAG3, BAG4, BAG6, BAP1, BAZ2B, BBS5, BCAM, BCAR1, BCKDK, BCL2L13, BCLAF1, BDP1, BGN, BHLHE40, BLTP2, BNIP3, BOLA3, BORCS7, BPGM, BSG, BTAF1, BTBD6, BTC, BTG2, BZW1, C1S, C2CD5, CAB39, CACNA1S, CACNB1, CACNG1, CACYBP, CADM2, CALCOCO1, CALCRL, CALR, CAMK2G, CAMTA2, CAND2, CAP2, CAPN1, CAPN2, CAPN3, CAPNS1, CAPRIN1, CAPZB, CARM1, CARNS1, CASQ1, CASTOR2, CATSPER4, CAV2, CAVIN1, CAVIN2, CAVIN4, CCAR1, CCDC117, CCDC186, CCDC61, CCDC66, CCDC81, CCDC82, CCDC88A, CCNI, CCNL2, CCNT2, CCNYL1, CCPG1, CCT3, CCT5, CCT7, CD151, CD2AP, CD36, CD44, CD63, CD74, CD83, CD9, CDAN1, CDC14A, CDC34, CDC37, CDC37L1, CDC40, CDC50A, CDH13, CDIP1, CDK16, CDK3, CDKN1A, CDKN2AIP, CENPB, CEP135, CEP250, CEP290, CEP83, CEP85L, CEP97, CETN3, CFDP1, CFL1, CHAC1, CHD4, CHMP5, CHP1, CHRNB1, CIAO3, CIC, CIRBP, CISD1, CKAP5, CKM, CLCC1, CLIC5, CLIP1, CLK1, CLK4, CLPTM1, CLTC, CLU, CMYA5, CNBP, CNN1, CNOT6L, CNTFR, CNTLN, COASY, COBL, COL1A1, COL1A2, COL5A1, COL6A2, COL6A3, COMMD10, COMMD6, COMMD8, COMT, COPA, COPE, COPS2, COPS3, COPS7A, COPS9, COQ3, COX10, COX17, COX6C, COX7A1, COX7C, CPEB4, CPT1B, CRAT, CREBZF, CRKL, CRYAB, CS, CSNK2B, CSRNP1, CTDSP1, CTIF, CTNNA1, CTSA, CTSB, CTSD, CTTNBP2, CUL5, CUX1, CXCL2, CXXC5, CYB5R1, CYCS, DAB2IP, DAG1, DBNDD2, DCAF5, DCAF6, DCTN1, DCTN4, DCUN1D1, DCUN1D2, DDB1, DDIT4L, DDX17, DDX23, DDX39B, DDX5, DECR2, DEDD, DEK, DENND2B, DENND4B, DEPTOR, DES, DGKE, DGKH, DGKZ, DHCR24, DHRS7C, DHX32, DHX9, DIP2A, DLD, DLST, DMPK, DMTF1, DMXL1, DNAJA4, DNAJB1, DNAJB6, DNAJC19, DNAL1, DNM1L, DNM2, DOT1L, DPM1, DPY19L4, DPYSL3, DRG1, DUSP1, DUSP11, DUSP19, DYM, DYNC1H1, DYNC2I1, DYNLRB1, DYRK1B, DYSF, DZIP3, E2F4, EBF3, ECM1, ECPAS, EDF1, EEA1, EEF1A1, EEF1A2, EEF1B2, EEF1G, EEF2, EEF2K, EFCAB7, EFCAB8, EFL1, EFTUD2, EGF, EGFR, EGLN1, EGLN3, EHD1, EHD2, EHD4, EIF1, EIF1AX, EIF2B2, EIF3B, EIF3D, EIF3F, EIF3G, EIF3K, EIF3L, EIF4A2, EIF4B, EIF4G1, EIF5, EIF5A, ELMOD3, ELOC, EMC2, EMD, EMP1, EMP2, EMP3, ENG, ENO1, ENO3, ENTREP1, EPB41L5, EPC2, EPN1, EPN2, EPRS1, ERBB4, ERBIN, ERGIC1, ERGIC3, ESCO1, ESF1, ETAA1, ETFA, ETNK1, ETS2, EVI5L, EXOC3L1, EXOC5, FABP5, FAF1, FAM13B, FAM185A, FAM193B, FAM217B, FAM53B, FAM78A, FANCG, FAU, FBP2, FBXL20, FBXO11, FBXO31, FBXO32, FCGRT, FEM1A, FGFR1OP2, FHIP2A, FHIP2B, FILIP1L, FKBP10, FKBP1A, FKBP3, FKBP4, FKBP5, FKBP8, FLII, FLNA, FLNB, FLOT2, FMO2, FMR1, FNBP4, FOLR1, FOSB, FOSL1, FOSL2, FOXK2, FOXO6, FRS2, FRYL, FSD2, FTH1, FTL, FXR1, FXR2, FYCO1, FYTTD1, GABARAP, GABARAPL2, GANC, GAPDH, GATAD2A, GBA2, GCLM, GCN1, GDI2, GET3, GFPT2, GGA1, GIGYF1, GIN1, GLO1, GLUL, GNAI2, GNB2, GNG10, GNG11, GOLGA4, GOLGB1, GORAB, GORASP2, GOSR1, GOT2, GPATCH8, GPD1, GPI, GPN3, GPR157, GPRC5A, GPRC5B, GPRC5C, GPS1, GPS2, GREB1L, GRN, GSK3A, GTF2H3, GUCY1A2, GUF1, GYG1, GYS1, HADHA, HAUS6, HCFC2, HCN2, HDGF, HDLBP, HERC4, HHIPL2, HIF1AN, HIGD1A, HIGD2A, HINT1, HIVEP2, HK1, HMGA1, HMGB1, HMOX1, HNRNPA1, HNRNPA2B1, HNRNPDL, HNRNPH1, HNRNPU, HNRNPUL1, HOMER3, HOOK3, HOXA5, HOXA6, HOXC10, HP1BP3, HPGD, HR, HSBP1, HSF1, HSP90AA1, HSP90AB1, HSPA5, HSPA6, HSPA8, HSPB1, HSPB6, HTRA1, HUWE1, HYCC1, HYCC2, ICAM1, IDH2, IER5, IFT74, IGF2, IGFN1, IKZF2, IL18BP, IL6ST, ILF3, ILK, INO80D, INPPL1, IP6K3, IPO13, IPO4, IPO5, IPO7, IPO9, IQSEC1, ISCU, ITGA5, ITGAV, ITGB1, ITGB8, ITIH4, ITSN2, JAK1, JPH2, JUND, KARS1, KBTBD3, KBTBD8, KCNJ11, KCNJ12, KCTD2, KDELR1, KDM2A, KDM7A, KEAP1, KHDC4, KHSRP, KIAA0408, KIAA1671, KIAA2013, KIF1C, KIF20B, KIF3A, KIF5B, KLF10, KLHL11, KLHL17, KLHL21, KLHL24, KLHL28, KLHL41, KMT2A, KMT5B, KPNA1, KPNB1, KRR1, KTN1, KY, LACTB, LAMA2, LAMB1, LAMP1, LAPTM5, LARGE1, LARP1, LARP7, LASP1, LATS1, LDB3, LDHA, LENG8, LGALS1, LGALSL, LGMN, LIMK1, LIMS1, LIMS2, LIN7C, LINGO1, LMBRD2, LMNA, LMOD2, LMOD3, LNX1, LPL, LRCH3, LRIG2, LRIG3, LRP6, LRRC2, LRRC20, LRRC28, LRRCC1, LRRFIP2, LSG1, LSM5, LTA4H, LTBR, LUC7L, LUC7L3, LVRN, LYRM2, MAF1, MAFF, MAGED1, MAN2B1, MAN2C1, MAP10, MAP2K2, MAP3K2, MAP3K20, MAP4, MAP7D1, MAP7D3, MAPK1, MAPK3, MAPKAPK2, MAPRE3, MARCHF6, MARCHF7, MARK4, MAX, MAZ, MBD3, MBNL1, MBTPS1, MCF2L, MCL1, MDM4, MED13, MED23, MEF2D, MFGE8, MFN2, MGAT1, MIB1, MICALL1, MICU1, MIDN, MIF4GD, MINDY2, MIS18BP1, MKNK2, MLEC, MLF2, MLXIP, MMP11, MMP2, MN1, MOB1B, MOCS2, MON1A, MORF4L2, MPHOSPH10, MPP1, MRPL33, MRPL37, MSANTD2, MSI2, MSN, MSRB3, MTCH1, MTMR9, MTOR, MTR, MTUS1, MUSK, MVP, MYADM, MYBBP1A, MYBPC2, MYBPH, MYC, MYEF2, MYH14, MYH7B, MYH9, MYL11, MYLK2, MYNN, MYO18B, MYO1C, MYOM1, MYOM2, MYOT, MYOZ1, MYOZ3, MYSM1, NAA50, NAA60, NACA, NACC1, NAMPT, NAPA, NAPB, NAPEPLD, NBAS, NBEAL1, NCAPD2, NCOR2, NDST1, NDUFA5, NDUFB1, NDUFB3, NDUFB5, NDUFB9, NDUFC1, NDUFS4, NEDD4, NEK7, NEK9, NEMP2, NEO1, NES, NEURL1, NEXN, NFATC1, NFATC3, NFE2L1, NFIC, NFIL3, NFIX, NFKBIZ, NIN, NIPBL, NKTR, NMT1, NNAT, NOTCH4, NOXRED1, NPEPPS, NPLOC4, NPM1, NR4A3, NRAP, NRBP1, NRDC, NRIP1, NSD1, NSD3, NSRP1, NUCB1, NUTF2, NXF1, NXN, OARD1, OBSCN, OCIAD1, OGA, OGDH, OGT, OS9, OSBP, OSGEPL1, OTUD1, OTUD6B, OXA1L, OXCT1, P4HB, PABPC1, PABPC4, PACS2, PAIP2, PAN2, PAN3, PANK3, PARD3, PARK7, PATL1, PAXBP1, PCBP1, PCBP2, PCGF2, PCGF5, PCGF6, PCMTD1, PCNP, PDE1A, PDE4B, PDE7B, PDHA1, PDIA4, PDIK1L, PDK2, PDLIM5, PDLIM7, PEBP1, PEBP4, PELP1, PFDN4, PFN1, PGAM2, PGM1, PGP, PHACTR2, PHB1, PHB2, PHC3, PHIP, PIK3CA, PINK1, PIP4K2B, PKM, PKN1, PKNOX2, PLA2G4B, PLBD2, PLCD4, PLCL2, PLEC, PLEKHB2, PLEKHG3, PLEKHM2, PLEKHN1, PLEKHO2, PLN, PLOD1, PLOD2, PLPP7, PLTP, PMP22, PNISR, PNMT, PNN, PNPLA8, POLDIP2, POLG, POLR1A, POMGNT1, POPDC1, POPDC3, PPARGC1A, PPDPF, PPFIBP2, PPIG, PPM1B, PPM1G, PPP1CB, PPP1R12A, PPP1R12B, PPP1R15A, PPP1R2, PPP1R3A, PPP1R3B, PPP1R3C, PPP1R9B, PPP3CA, PPP4R3A, PPP6R3, PPTC7, PRAF2, PRDX3, PRDX6, PRELP, PREP, PRKACA, PRKAR2A, PROB1, PROX1, PRPF3, PRPF39, PRPF8, PRPS1, PRR22, PRRC2A, PRRX1, PSAP, PSIP1, PSMA3, PSMA7, PSMC1, PSMC3, PSMC5, PSMC6, PSMD1, PSMD11, PSMD2, PSTPIP2, PTAR1, PTCH2, PTDSS1, PTGR2, PTK2, PTMS, PTPN4, PTS, PUS10, PWWP2A, PYGL, PYGM, QKI, R3HDM2, RAB11B, RAB1B, RAB5B, RAB5C, RAB6A, RAB7A, RABGGTB, RABL6, RAC1, RACK1, RAD23A, RAD50, RAF1, RALGAPA1, RALGAPA2, RALGDS, RAPGEF1, RASGEF1B, RBM12B, RBM25, RBM26, RBM38, RBM39, RBM41, RBM5, RBMS3, RBMX, RCHY1, RCSD1, REEP3, REPIN1, RETREG2, REV3L, RFX7, RHOA, RHOBTB2, RHOC, RHOF, RHOG, RHOQ, RICTOR, RIF1, RIN3, RIPOR3, RMI1, RMND5A, RNASEK, RND3, RNF10, RNF115, RNF125, RNF144B, RNF149, RNF19B, RNF7, RNPC3, RNPEPL1, ROCK2, RORA, RPL10, RPL10A, RPL17, RPL18, RPL18A, RPL19, RPL21, RPL22, RPL23, RPL23A, RPL27, RPL27A, RPL28, RPL29, RPL32, RPL34, RPL37A, RPL3L, RPL7A, RPL8, RPL9, RPLP0, RPN1, RPS10, RPS11, RPS15A, RPS19, RPS2, RPS20, RPS23, RPS24, RPS27A, RPS27L, RPS28, RPS3, RPS3A, RPS4X, RPS5, RPS6KA3, RPS6KB1, RPSA, RRAD, RRAGA, RRP12, RSBN1, RSRC2, RSRP1, RTN2, RUSC2, RWDD1, RXRA, RXRG, RYBP, RYR1, S100A10, SACM1L, SACS, SAFB2, SAMD1, SAMD11, SAMD4B, SAMD8, SAT1, SAV1, SBNO1, SCAF11, SCAMP3, SCARB2, SCN1B, SCN4A, SCN4B, SCOC, SCP2, SDCBP, SDHD, SEC61A2, SELENON, SELENOW, SELP, SEMA4D, SEMA6C, SENP6, SEPSECS, SEPTIN7, SERF2, SERPINE1, SERPINF1, SERPING1, SERPINH1, SESN1, SETD7, SF3B1, SF3B2, SF3B3, SGCA, SGCD, SGK1, SGTA, SH3GLB1, SH3RF2, SHANK3, SHISA2, SHISA4, SHISA5, SIM1, SIRT2, SLC12A2, SLC16A5, SLC20A1, SLC25A23, SLC25A36, SLC25A39, SLC25A4, SLC25A44, SLC25A46, SLC2A3, SLC30A5, SLC30A9, SLC35A3, SLC35A4, SLC37A4, SLC38A4, SLC39A10, SLC41A1, SLC43A2, SLC44A1, SLC44A2, SLC4A10, SLC4A7, SLC60A2, SLC7A2, SLC9A5, SLCO5A1, SLK, SLMAP, SLTM, SMC3, SMC4, SMC5, SMC6, SMG1, SMIM10L1, SMIM20, SMTNL2, SMUG1, SMYD1, SNAP23, SNAPC5, SND1, SNRNP200, SNRPB, SNTA1, SNU13, SNX13, SNX2, SNX4, SOD3, SORBS1, SP3, SPAG8, SPAG9, SPARC, SPEG, SPPL2A, SPR, SPRY1, SPTB, SQSTM1, SREK1, SREK1IP1, SRF, SRL, SRM, SRP14, SRPRA, SRSF1, SRSF10, SRSF11, SRSF2, SRSF5, SRSF6, SSBP3, SSR2, SSR4, SSRP1, ST6GALNAC6, STAB1, STAG2, STARD9, STAT1, STAT3, STAT5B, STAU1, STIP1, STK24, STK40, STOML3, STRADB, STRBP, STRIP2, STRN4, STUB1, STX17, STXBP3, SUB1, SUCLA2, SUCLG1, SUPT20H, SUPT3H, SUPT6H, SVIL, SVIP, SYCP2, SYMPK, SYNE2, SYNGR2, SYNPO, SYNPO2, SYPL2, SZRD1, TADA1, TAF1, TAF13, TAF1D, TAF6, TAGLN2, TAOK1, TAPBP, TARDBP, TASOR, TBC1D10B, TBC1D12, TBC1D16, TBC1D23, TBC1D4, TBKBP1, TBX18, TCAP, TCEA3, TEAD1, TEAD4, TECR, TEF, TENT2, TESK1, TEX2, TEX9, TFEB, TFPI, TFPI2, TGFBI, THAP2, THAP5, THBD, THBS1, THBS4, THOC2, THOC5, THRA, THUMPD1, THY1, TIA1, TIGD5, TIMM29, TIMM8B, TIMP1, TIMP2, TIPRL, TLN1, TLN2, TM2D1, TMA16, TMED4, TMEM106B, TMEM109, TMEM161B, TMEM170B, TMEM182, TMEM259, TMEM263, TMEM33, TMEM38A, TMEM65, TMOD1, TMOD4, TMSB4X, TNFRSF1A, TNFRSF1B, TNIP1, TNKS2, TNPO3, TNRC6A, TNS1, TOP2B, TPGS2, TPI1, TPM1, TPP1, TPR, TPT1, TRA2A, TRADD, TRAPPC1, TRAPPC9, TRDN, TRIAP1, TRIB1, TRIM23, TRIM59, TRIM72, TRIP11, TRIP12, TRIT1, TRMT10C, TRMT11, TRPC1, TRPC4AP, TRPM6, TRPM7, TRPV2, TSC22D1, TSLIG3A, TSPAN13, TTBK2, TTC14, TTC31, TTLL3, TTN, TUBA1A, TUBA4A, TUBA8, TUBB, TUBB4B, TUBB6, TUBGCP2, TUT4, TXLNB, U2SURP, UACA, UAP1, UBA1, UBA52, UBAC1, UBALD1, UBAP2, UBAP2L, UBB, UBE2B, UBE2D2, UBE2D4, UBE2E3, UBE2L3, UBE2Q2, UBE2V2, UBE3B, UBE3C, UBL3, UBN2, UBQLN4, UBR4, UBTD1, UBXN1, UBXN6, UBXN7, ULK1, ULK3, UNC45B, UQCRB, USO1, USP10, USP22, USP24, USP25, USP34, USP45, USP47, USP5, USP54, UTP23, UVSSA, VAPA, VARS1, VAT1, VCP, VEGFA, VIM, VLDLR, VPS11, VPS26A, VPS26B, VPS28, VPS4A, VPS51, WAPL, WDR1, WDR17, WDR62, WDR75, WDR97, WDTC1, WNK2, WSB1, XBP1, XIAP, XIRP1, XIRP2, XPA, XPO1, XPO5, XPO7, XRRA1, YBX3, YIPF4, YIPF7, YOD1, YWHAE, YWHAG, ZBED5, ZBTB1, ZBTB20, ZBTB35, ZBTB47, ZBTB6, ZC3H10, ZC3H11A, ZC3H15, ZC3H6, ZCCHC24, ZCCHC8, ZDHHC17, ZDHHC2, ZDHHC3, ZER1, ZFC3H1, ZFX, ZFYVE16, ZMAT3, ZMIZ1, ZMIZ2, ZMYM1, ZNF10, ZNF106, ZNF146, ZNF197, ZNF24, ZNF280C, ZNF280D, ZNF292, ZNF331, ZNF354A, ZNF358, ZNF473, ZNF518A, ZNF527, ZNF558, ZNF572, ZNF605, ZNF674, ZNF76, ZNF770, ZRANB2, ZYX, ZZEF1

Column: pone.0212449.s003.xlsx-All_unique_DEGs-AARS
Caption: more than one comparison, for a total of 1734 DEGs (Fig 1; Table 2; **S3 Table**)  Complete list of differentially expressed genes in each diet comparison.(XLSX)  Click here for additional data file
Genes (1457): ABCA6, ABCC10, ABCF1, ABCF2, ABHD18, ACADL, ACADM, ACADSB, ACAP2, ACKR1, ACKR2, ACOT13, ACOX1, ACRBP, ACSL3, ACSS2, ACTA1, ACTA2, ACTN3, ACVR2B, ACYP2, ADAMTS20, ADAMTS6, ADCY1, ADCY2, ADD1, ADGRE5, ADIPOR1, ADPRM, ADSS1, AEBP2, AFG1L, AGAP3, AGO3, AHCY, AHNAK, AIMP1, AKAP9, AKR1B1, AKT1S1, ALDH2, ALDH6A1, ALDOA, ALG13, ALS2CL, AMIGO1, AMOTL1, AMPD1, ANGEL2, ANGPTL2, ANK1, ANK2, ANKRD10, ANKRD12, ANKRD13B, ANKRD23, ANXA11, ANXA2, ANXA6, AP2A1, AP2M1, AP3D1, APBB3, APLP2, APOBEC2, ARAF, ARAP3, ARHGAP35, ARHGDIA, ARID4B, ARID5B, ARIH2, ARL14EP, ARL5A, ARPP19, ARRDC3, ART1, ASB12, ASB16, ASB5, ASPRV1, ATF3, ATG9A, ATL2, ATM, ATN1, ATOSA, ATP1A1, ATP1A2, ATP1B1, ATP1B4, ATP2A1, ATP5F1E, ATP5MC2, ATP5ME, ATP5MK, ATP5PB, ATP5PF, ATP6AP1, ATP6V0C, ATRX, ATXN10, AVIL, BABAM1, BABAM2, BAG1, BAG3, BAG4, BAG6, BAP1, BAZ2B, BBS5, BCAM, BCAR1, BCKDK, BCL2L13, BCLAF1, BDP1, BGN, BHLHE40, BLTP2, BNIP3, BOLA3, BORCS7, BPGM, BSG, BTAF1, BTBD6, BTC, BTG2, BZW1, C1S, C2CD5, CAB39, CACNA1S, CACNB1, CACNG1, CACYBP, CADM2, CALCOCO1, CALCRL, CALR, CAMK2G, CAMTA2, CAND2, CAP2, CAPN1, CAPN2, CAPN3, CAPNS1, CAPRIN1, CAPZB, CARM1, CARNS1, CASQ1, CASTOR2, CATSPER4, CAV2, CAVIN1, CAVIN2, CAVIN4, CCAR1, CCDC117, CCDC186, CCDC61, CCDC66, CCDC81, CCDC82, CCDC88A, CCNI, CCNL2, CCNT2, CCNYL1, CCPG1, CCT3, CCT5, CCT7, CD151, CD2AP, CD36, CD44, CD63, CD74, CD83, CD9, CDAN1, CDC14A, CDC34, CDC37, CDC37L1, CDC40, CDC50A, CDH13, CDIP1, CDK16, CDK3, CDKN1A, CDKN2AIP, CENPB, CEP135, CEP250, CEP290, CEP83, CEP85L, CEP97, CETN3, CFDP1, CFL1, CHAC1, CHD4, CHMP5, CHP1, CHRNB1, CIAO3, CIC, CIRBP, CISD1, CKAP5, CKM, CLCC1, CLIC5, CLIP1, CLK1, CLK4, CLPTM1, CLTC, CLU, CMYA5, CNBP, CNN1, CNOT6L, CNTFR, CNTLN, COASY, COBL, COL1A1, COL1A2, COL5A1, COL6A2, COL6A3, COMMD10, COMMD6, COMMD8, COMT, COPA, COPE, COPS2, COPS3, COPS7A, COPS9, COQ3, COX10, COX17, COX6C, COX7A1, COX7C, CPEB4, CPT1B, CRAT, CREBZF, CRKL, CRYAB, CS, CSNK2B, CSRNP1, CTDSP1, CTIF, CTNNA1, CTSA, CTSB, CTSD, CTTNBP2, CUL5, CUX1, CXCL2, CXXC5, CYB5R1, CYCS, DAB2IP, DAG1, DBNDD2, DCAF5, DCAF6, DCTN1, DCTN4, DCUN1D1, DCUN1D2, DDB1, DDIT4L, DDX17, DDX23, DDX39B, DDX5, DECR2, DEDD, DEK, DENND2B, DENND4B, DEPTOR, DES, DGKE, DGKH, DGKZ, DHCR24, DHRS7C, DHX32, DHX9, DIP2A, DLD, DLST, DMPK, DMTF1, DMXL1, DNAJA4, DNAJB1, DNAJB6, DNAJC19, DNAL1, DNM1L, DNM2, DOT1L, DPM1, DPY19L4, DPYSL3, DRG1, DUSP1, DUSP11, DUSP19, DYM, DYNC1H1, DYNC2I1, DYNLRB1, DYRK1B, DYSF, DZIP3, E2F4, EBF3, ECM1, ECPAS, EDF1, EEA1, EEF1A1, EEF1A2, EEF1B2, EEF1G, EEF2, EEF2K, EFCAB7, EFCAB8, EFL1, EFTUD2, EGF, EGFR, EGLN1, EGLN3, EHD1, EHD2, EHD4, EIF1, EIF1AX, EIF2B2, EIF3B, EIF3D, EIF3F, EIF3G, EIF3K, EIF3L, EIF4A2, EIF4B, EIF4G1, EIF5, EIF5A, ELMOD3, ELOC, EMC2, EMD, EMP1, EMP2, EMP3, ENG, ENO1, ENO3, ENTREP1, EPB41L5, EPC2, EPN1, EPN2, EPRS1, ERBB4, ERBIN, ERGIC1, ERGIC3, ESCO1, ESF1, ETAA1, ETFA, ETNK1, ETS2, EVI5L, EXOC3L1, EXOC5, FABP5, FAF1, FAM13B, FAM185A, FAM193B, FAM217B, FAM53B, FAM78A, FANCG, FAU, FBP2, FBXL20, FBXO11, FBXO31, FBXO32, FCGRT, FEM1A, FGFR1OP2, FHIP2A, FHIP2B, FILIP1L, FKBP10, FKBP1A, FKBP3, FKBP4, FKBP5, FKBP8, FLII, FLNA, FLNB, FLOT2, FMO2, FMR1, FNBP4, FOLR1, FOSB, FOSL1, FOSL2, FOXK2, FOXO6, FRS2, FRYL, FSD2, FTH1, FTL, FXR1, FXR2, FYCO1, FYTTD1, GABARAP, GABARAPL2, GANC, GAPDH, GATAD2A, GBA2, GCLM, GCN1, GDI2, GET3, GFPT2, GGA1, GIGYF1, GIN1, GLO1, GLUL, GNAI2, GNB2, GNG10, GNG11, GOLGA4, GOLGB1, GORAB, GORASP2, GOSR1, GOT2, GPATCH8, GPD1, GPI, GPN3, GPR157, GPRC5A, GPRC5B, GPRC5C, GPS1, GPS2, GREB1L, GRN, GSK3A, GTF2H3, GUCY1A2, GUF1, GYG1, GYS1, HADHA, HAUS6, HCFC2, HCN2, HDGF, HDLBP, HERC4, HHIPL2, HIF1AN, HIGD1A, HIGD2A, HINT1, HIVEP2, HK1, HMGA1, HMGB1, HMOX1, HNRNPA1, HNRNPA2B1, HNRNPDL, HNRNPH1, HNRNPU, HNRNPUL1, HOMER3, HOOK3, HOXA5, HOXA6, HOXC10, HP1BP3, HPGD, HR, HSBP1, HSF1, HSP90AA1, HSP90AB1, HSPA5, HSPA6, HSPA8, HSPB1, HSPB6, HTRA1, HUWE1, HYCC1, HYCC2, ICAM1, IDH2, IER5, IFT74, IGF2, IGFN1, IKZF2, IL18BP, IL6ST, ILF3, ILK, INO80D, INPPL1, IP6K3, IPO13, IPO4, IPO5, IPO7, IPO9, IQSEC1, ISCU, ITGA5, ITGAV, ITGB1, ITGB8, ITIH4, ITSN2, JAK1, JPH2, JUND, KARS1, KBTBD3, KBTBD8, KCNJ11, KCNJ12, KCTD2, KDELR1, KDM2A, KDM7A, KEAP1, KHDC4, KHSRP, KIAA0408, KIAA1671, KIAA2013, KIF1C, KIF20B, KIF3A, KIF5B, KLF10, KLHL11, KLHL17, KLHL21, KLHL24, KLHL28, KLHL41, KMT2A, KMT5B, KPNA1, KPNB1, KRR1, KTN1, KY, LACTB, LAMA2, LAMB1, LAMP1, LAPTM5, LARGE1, LARP1, LARP7, LASP1, LATS1, LDB3, LDHA, LENG8, LGALS1, LGALSL, LGMN, LIMK1, LIMS1, LIMS2, LIN7C, LINGO1, LMBRD2, LMNA, LMOD2, LMOD3, LNX1, LPL, LRCH3, LRIG2, LRIG3, LRP6, LRRC2, LRRC20, LRRC28, LRRCC1, LRRFIP2, LSG1, LSM5, LTA4H, LTBR, LUC7L, LUC7L3, LVRN, LYRM2, MAF1, MAFF, MAGED1, MAN2B1, MAN2C1, MAP10, MAP2K2, MAP3K2, MAP3K20, MAP4, MAP7D1, MAP7D3, MAPK1, MAPK3, MAPKAPK2, MAPRE3, MARCHF6, MARCHF7, MARK4, MAX, MAZ, MBD3, MBNL1, MBTPS1, MCF2L, MCL1, MDM4, MED13, MED23, MEF2D, MFGE8, MFN2, MGAT1, MIB1, MICALL1, MICU1, MIDN, MIF4GD, MINDY2, MIS18BP1, MKNK2, MLEC, MLF2, MLXIP, MMP11, MMP2, MN1, MOB1B, MOCS2, MON1A, MORF4L2, MPHOSPH10, MPP1, MRPL33, MRPL37, MSANTD2, MSI2, MSN, MSRB3, MTCH1, MTMR9, MTOR, MTR, MTUS1, MUSK, MVP, MYADM, MYBBP1A, MYBPC2, MYBPH, MYC, MYEF2, MYH14, MYH7B, MYH9, MYL11, MYLK2, MYNN, MYO18B, MYO1C, MYOM1, MYOM2, MYOT, MYOZ1, MYOZ3, MYSM1, NAA50, NAA60, NACA, NACC1, NAMPT, NAPA, NAPB, NAPEPLD, NBAS, NBEAL1, NCAPD2, NCOR2, NDST1, NDUFA5, NDUFB1, NDUFB3, NDUFB5, NDUFB9, NDUFC1, NDUFS4, NEDD4, NEK7, NEK9, NEMP2, NEO1, NES, NEURL1, NEXN, NFATC1, NFATC3, NFE2L1, NFIC, NFIL3, NFIX, NFKBIZ, NIN, NIPBL, NKTR, NMT1, NNAT, NOTCH4, NOXRED1, NPEPPS, NPLOC4, NPM1, NR4A3, NRAP, NRBP1, NRDC, NRIP1, NSD1, NSD3, NSRP1, NUCB1, NUTF2, NXF1, NXN, OARD1, OBSCN, OCIAD1, OGA, OGDH, OGT, OS9, OSBP, OSGEPL1, OTUD1, OTUD6B, OXA1L, OXCT1, P4HB, PABPC1, PABPC4, PACS2, PAIP2, PAN2, PAN3, PANK3, PARD3, PARK7, PATL1, PAXBP1, PCBP1, PCBP2, PCGF2, PCGF5, PCGF6, PCMTD1, PCNP, PDE1A, PDE4B, PDE7B, PDHA1, PDIA4, PDIK1L, PDK2, PDLIM5, PDLIM7, PEBP1, PEBP4, PELP1, PFDN4, PFN1, PGAM2, PGM1, PGP, PHACTR2, PHB1, PHB2, PHC3, PHIP, PIK3CA, PINK1, PIP4K2B, PKM, PKN1, PKNOX2, PLA2G4B, PLBD2, PLCD4, PLCL2, PLEC, PLEKHB2, PLEKHG3, PLEKHM2, PLEKHN1, PLEKHO2, PLN, PLOD1, PLOD2, PLPP7, PLTP, PMP22, PNISR, PNMT, PNN, PNPLA8, POLDIP2, POLG, POLR1A, POMGNT1, POPDC1, POPDC3, PPARGC1A, PPDPF, PPFIBP2, PPIG, PPM1B, PPM1G, PPP1CB, PPP1R12A, PPP1R12B, PPP1R15A, PPP1R2, PPP1R3A, PPP1R3B, PPP1R3C, PPP1R9B, PPP3CA, PPP4R3A, PPP6R3, PPTC7, PRAF2, PRDX3, PRDX6, PRELP, PREP, PRKACA, PRKAR2A, PROB1, PROX1, PRPF3, PRPF39, PRPF8, PRPS1, PRR22, PRRC2A, PRRX1, PSAP, PSIP1, PSMA3, PSMA7, PSMC1, PSMC3, PSMC5, PSMC6, PSMD1, PSMD11, PSMD2, PSTPIP2, PTAR1, PTCH2, PTDSS1, PTGR2, PTK2, PTMS, PTPN4, PTS, PUS10, PWWP2A, PYGL, PYGM, QKI, R3HDM2, RAB11B, RAB1B, RAB5B, RAB5C, RAB6A, RAB7A, RABGGTB, RABL6, RAC1, RACK1, RAD23A, RAD50, RAF1, RALGAPA1, RALGAPA2, RALGDS, RAPGEF1, RASGEF1B, RBM12B, RBM25, RBM26, RBM38, RBM39, RBM41, RBM5, RBMS3, RBMX, RCHY1, RCSD1, REEP3, REPIN1, RETREG2, REV3L, RFX7, RHOA, RHOBTB2, RHOC, RHOF, RHOG, RHOQ, RICTOR, RIF1, RIN3, RIPOR3, RMI1, RMND5A, RNASEK, RND3, RNF10, RNF115, RNF125, RNF144B, RNF149, RNF19B, RNF7, RNPC3, RNPEPL1, ROCK2, RORA, RPL10, RPL10A, RPL17, RPL18, RPL18A, RPL19, RPL21, RPL22, RPL23, RPL23A, RPL27, RPL27A, RPL28, RPL29, RPL32, RPL34, RPL37A, RPL3L, RPL7A, RPL8, RPL9, RPLP0, RPN1, RPS10, RPS11, RPS15A, RPS19, RPS2, RPS20, RPS23, RPS24, RPS27A, RPS27L, RPS28, RPS3, RPS3A, RPS4X, RPS5, RPS6KA3, RPS6KB1, RPSA, RRAD, RRAGA, RRP12, RSBN1, RSRC2, RSRP1, RTN2, RUSC2, RWDD1, RXRA, RXRG, RYBP, RYR1, S100A10, SACM1L, SACS, SAFB2, SAMD1, SAMD11, SAMD4B, SAMD8, SAT1, SAV1, SBNO1, SCAF11, SCAMP3, SCARB2, SCN1B, SCN4A, SCN4B, SCOC, SCP2, SDCBP, SDHD, SEC61A2, SELENON, SELENOW, SELP, SEMA4D, SEMA6C, SENP6, SEPSECS, SEPTIN7, SERF2, SERPINE1, SERPINF1, SERPING1, SERPINH1, SESN1, SETD7, SF3B1, SF3B2, SF3B3, SGCA, SGCD, SGK1, SGTA, SH3GLB1, SH3RF2, SHANK3, SHISA2, SHISA4, SHISA5, SIM1, SIRT2, SLC12A2, SLC16A5, SLC20A1, SLC25A23, SLC25A36, SLC25A39, SLC25A4, SLC25A44, SLC25A46, SLC2A3, SLC30A5, SLC30A9, SLC35A3, SLC35A4, SLC37A4, SLC38A4, SLC39A10, SLC41A1, SLC43A2, SLC44A1, SLC44A2, SLC4A10, SLC4A7, SLC60A2, SLC7A2, SLC9A5, SLCO5A1, SLK, SLMAP, SLTM, SMC3, SMC4, SMC5, SMC6, SMG1, SMIM10L1, SMIM20, SMTNL2, SMUG1, SMYD1, SNAP23, SNAPC5, SND1, SNRNP200, SNRPB, SNTA1, SNU13, SNX13, SNX2, SNX4, SOD3, SORBS1, SP3, SPAG8, SPAG9, SPARC, SPEG, SPPL2A, SPR, SPRY1, SPTB, SQSTM1, SREK1, SREK1IP1, SRF, SRL, SRM, SRP14, SRPRA, SRSF1, SRSF10, SRSF11, SRSF2, SRSF5, SRSF6, SSBP3, SSR2, SSR4, SSRP1, ST6GALNAC6, STAB1, STAG2, STARD9, STAT1, STAT3, STAT5B, STAU1, STIP1, STK24, STK40, STOML3, STRADB, STRBP, STRIP2, STRN4, STUB1, STX17, STXBP3, SUB1, SUCLA2, SUCLG1, SUPT20H, SUPT3H, SUPT6H, SVIL, SVIP, SYCP2, SYMPK, SYNE2, SYNGR2, SYNPO, SYNPO2, SYPL2, SZRD1, TADA1, TAF1, TAF13, TAF1D, TAF6, TAGLN2, TAOK1, TAPBP, TARDBP, TASOR, TBC1D10B, TBC1D12, TBC1D16, TBC1D23, TBC1D4, TBKBP1, TBX18, TCAP, TCEA3, TEAD1, TEAD4, TECR, TEF, TENT2, TESK1, TEX2, TEX9, TFEB, TFPI, TFPI2, TGFBI, THAP2, THAP5, THBD, THBS1, THBS4, THOC2, THOC5, THRA, THUMPD1, THY1, TIA1, TIGD5, TIMM29, TIMM8B, TIMP1, TIMP2, TIPRL, TLN1, TLN2, TM2D1, TMA16, TMED4, TMEM106B, TMEM109, TMEM161B, TMEM170B, TMEM182, TMEM259, TMEM263, TMEM33, TMEM38A, TMEM65, TMOD1, TMOD4, TMSB4X, TNFRSF1A, TNFRSF1B, TNIP1, TNKS2, TNPO3, TNRC6A, TNS1, TOP2B, TPGS2, TPI1, TPM1, TPP1, TPR, TPT1, TRA2A, TRADD, TRAPPC1, TRAPPC9, TRDN, TRIAP1, TRIB1, TRIM23, TRIM59, TRIM72, TRIP11, TRIP12, TRIT1, TRMT10C, TRMT11, TRPC1, TRPC4AP, TRPM6, TRPM7, TRPV2, TSC22D1, TSLIG3A, TSPAN13, TTBK2, TTC14, TTC31, TTLL3, TTN, TUBA1A, TUBA4A, TUBA8, TUBB, TUBB4B, TUBB6, TUBGCP2, TUT4, TXLNB, U2SURP, UACA, UAP1, UBA1, UBA52, UBAC1, UBALD1, UBAP2, UBAP2L, UBB, UBE2B, UBE2D2, UBE2D4, UBE2E3, UBE2L3, UBE2Q2, UBE2V2, UBE3B, UBE3C, UBL3, UBN2, UBQLN4, UBR4, UBTD1, UBXN1, UBXN6, UBXN7, ULK1, ULK3, UNC45B, UQCRB, USO1, USP10, USP22, USP24, USP25, USP34, USP45, USP47, USP5, USP54, UTP23, UVSSA, VAPA, VARS1, VAT1, VCP, VEGFA, VIM, VLDLR, VPS11, VPS26A, VPS26B, VPS28, VPS4A, VPS51, WAPL, WDR1, WDR17, WDR62, WDR75, WDR97, WDTC1, WNK2, WSB1, XBP1, XIAP, XIRP1, XIRP2, XPA, XPO1, XPO5, XPO7, XRRA1, YBX3, YIPF4, YIPF7, YOD1, YWHAE, YWHAG, ZBED5, ZBTB1, ZBTB20, ZBTB35, ZBTB47, ZBTB6, ZC3H10, ZC3H11A, ZC3H15, ZC3H6, ZCCHC24, ZCCHC8, ZDHHC17, ZDHHC2, ZDHHC3, ZER1, ZFC3H1, ZFX, ZFYVE16, ZMAT3, ZMIZ1, ZMIZ2, ZMYM1, ZNF10, ZNF106, ZNF146, ZNF197, ZNF24, ZNF280C, ZNF280D, ZNF292, ZNF331, ZNF354A, ZNF358, ZNF473, ZNF518A, ZNF527, ZNF558, ZNF572, ZNF605, ZNF674, ZNF76, ZNF770, ZRANB2, ZYX, ZZEF1
